Paper: PMC6858873
Gene lists read by software from the paper's tables and supplementary files (Rummagene). Names were converted to human gene symbols, whatever the organism studied; row order is not kept.

Column: v1.xml-Table_1-Unnamed_0
Genes (21): NF1, CBFB, CDKN1B, RUNX1, GPS2, ARID1A, CDH1, ERBB2, PIK3CA, PTEN, AKT1, RB1, FOXA1, KMT2C, MAP2K4, GATA3, MAP3K1, NCOR1, TBX3, TP53, ESR1
